Paper: PMC8791276
Source: Rummagene, which extracts columns of genes from supplementary tables. Genes are given as human symbols even where the study used another organism, and not in the table's order.

Column: mmc2.xlsx-Slopes-Gene_Symbol
Caption: extracted the slopes of the protein uptake kinetics and R2 values for quality control (**Table S1**)  Table S1. Kinetics data of mitochondrial protein uptake, related to Figure 2Sheet “Slopes” contains normalized labeled protein abundances in both duplicates for each time point and slope, intercept, R2 and p value of the regression line. Sheet “Quartiles” contains the mitochondrial proteins assigned to the four quartiles
Genes (771): AARS2 AASS ABCB10 ABCB6 ABCB7 ABCD1 ABCD3 ABHD10 ABHD11 ACAA1 ACAA2 ACACA ACAD10 ACAD11 ACAD9 ACADM ACADSB ACADVL ACAT1 ACLY ACO2 ACOT13 ACOT2 ACOT9 ACSF3 ACSL1 AFG3L2 AGK AGMAT AGPAT4 AGPAT5 AHCYL1 AIFM1 AIFM2 AK2 AK3 AK4 AKAP1 AKR7A2 ALDH18A1 ALDH1B1 ALDH2 ALDH3A2 ALDH4A1 ALDH5A1 ALDH6A1 ALDH7A1 ALDH9A1 ANTKMT APEX1 APOO APOOL ARF5 ARL2 ARMC10 ARMCX1 ARMCX2 ARMCX3 ATAD1 ATAD3A ATAD3B ATP5F1A ATP5F1B ATP5F1C ATP5F1D ATP5IF1 ATP5MC1 ATP5ME ATP5MF ATP5MG ATP5MJ ATP5MK ATP5PB ATP5PD ATP5PF ATP5PO ATPAF1 ATPAF2 ATPSCKMT BAD BAX BCAT2 BCKDHA BCKDHB BCKDK BCL2L1 BCL2L13 BCS1L BDH1 BID BNIP3 BOLA3 C1QBP C8orf82 CARS2 CAT CBR4 CCDC127 CCDC51 CCDC90B CDK5RAP1 CHCHD1 CHCHD10 CHCHD2 CHCHD3 CHCHD6 CHDH CISD1 CLPB CLPP CLPX CLYBL CMC1 CMC2 COA1 COA3 COA4 COA6 COA7 COMT COQ10B COQ3 COQ5 COQ6 COQ7 COQ8A COQ8B COQ9 COX10 COX14 COX15 COX16 COX19 COX20 COX4I1 COX5A COX5B COX6A1 COX6B1 COX6C COX7A2 COX7A2L COX7B COX7C COX8A COXFA4 CPOX CPS1 CPT1A CPT2 CRAT CRYZ CS CYB5B CYB5R3 CYC1 CYCS DAP3 DARS2 DBT DCAKD DCXR DDX28 DECR1 DGLUCY DGUOK DHODH DHRS1 DHRS4 DHRS7B DHTKD1 DHX30 DIABLO DLAT DLD DLST DMAC2 DNAJA3 DNAJC11 DNAJC15 DNAJC19 DNAJC30 DNM1L DTYMK DUS2 DUT EARS2 ECH1 ECHDC1 ECHDC3 ECHS1 ECI1 ECI2 ECSIT EHHADH ELAC2 ENDOG ERAL1 ETFA ETFB ETFDH ETHE1 EXD2 EXOG FAHD1 FAHD2A FAM162A FARS2 FASN FASTKD1 FASTKD2 FASTKD3 FASTKD4 FASTKD5 FDPS FDX1 FDXR FECH FH FIS1 FKBP10 FKBP8 FLAD1 FOXRED1 FPGS FTH1 FUNDC1 FUNDC2 GADD45GIP1 GARS1 GATB GATC GCAT GCDH GCSH GDAP1 GFER GFM1 GFM2 GHITM GLRX2 GLRX5 GLS GLUD1 GOLPH3 GOT2 GPAM GPD2 GPT2 GPX4 GRHPR GRPEL1 GRPEL2 GRSF1 GSR GSTK1 GSTZ1 GTPBP10 GTPBP3 GTPBP6 GUK1 HADH HADHA HADHB HAGH HARS2 HCCS HDHD5 HEBP1 HEMK1 HIBADH HIBCH HIGD1A HINT2 HINT3 HMGCL HPDL HSCB HSD17B10 HSD17B4 HSD17B8 HSDL1 HSDL2 HSPA9 HSPD1 HSPE1 HTATIP2 HTRA2 IARS2 IDE IDH2 IDH3A IDH3B IDH3G IDI1 IMMT ISCA1 ISCU ISOC2 IVD KARS1 KGD4 L2HGDH LACTB LAP3 LARS2 LDHB LETM1 LETMD1 LIG3 LONP1 LRPPRC LYPLA1 LYRM2 LYRM4 LYRM7 MACROD1 MAIP1 MALSU1 MARCHF5 MARS2 MAVS MCAT MCCC1 MCCC2 MCEE MCL1 MCU MCUR1 MDH2 ME2 MECR METTL15 METTL17 MFF MFN1 MFN2 MGME1 MGST1 MGST3 MICOS10 MICOS13 MICU1 MICU2 MIEF1 MIGA1 MIMS1 MIPEP MIX23 MLYCD MMAB MMUT MPC1 MPC2 MPST MPV17 MPV17L2 MRM1 MRM2 MRM3 MRPL1 MRPL10 MRPL11 MRPL12 MRPL13 MRPL14 MRPL15 MRPL16 MRPL17 MRPL18 MRPL19 MRPL2 MRPL20 MRPL21 MRPL22 MRPL23 MRPL24 MRPL27 MRPL28 MRPL3 MRPL30 MRPL32 MRPL33 MRPL34 MRPL35 MRPL36 MRPL37 MRPL38 MRPL39 MRPL4 MRPL40 MRPL41 MRPL42 MRPL43 MRPL44 MRPL46 MRPL47 MRPL48 MRPL49 MRPL50 MRPL51 MRPL52 MRPL53 MRPL54 MRPL55 MRPL57 MRPL58 MRPL9 MRPS10 MRPS11 MRPS12 MRPS14 MRPS15 MRPS16 MRPS17 MRPS18A MRPS18B MRPS18C MRPS2 MRPS21 MRPS22 MRPS23 MRPS24 MRPS25 MRPS26 MRPS27 MRPS28 MRPS30 MRPS31 MRPS34 MRPS35 MRPS5 MRPS6 MRPS7 MRPS9 MRRF MRS2 MSRB2 MSRB3 MT-ATP6 MT-CO1 MT-CO2 MT-CO3 MT-CYB MT-ND1 MT-ND2 MT-ND4 MT-ND5 MTARC1 MTARC2 MTCH1 MTCH2 MTERF1 MTERF3 MTERF4 MTFP1 MTFR1L MTFR2 MTG1 MTG2 MTHFD1L MTHFD2 MTHFS MTIF2 MTIF3 MTO1 MTPAP MTRF1L MTX1 MTX2 MTX3 MUL1 MYO19 NADK2 NARS2 NAXD NAXE NBR1 NDUFA10 NDUFA11 NDUFA12 NDUFA13 NDUFA2 NDUFA5 NDUFA6 NDUFA7 NDUFA8 NDUFA9 NDUFAB1 NDUFAF1 NDUFAF2 NDUFAF3 NDUFAF4 NDUFAF7 NDUFB1 NDUFB10 NDUFB11 NDUFB3 NDUFB4 NDUFB5 NDUFB6 NDUFB7 NDUFB8 NDUFB9 NDUFC1 NDUFC2 NDUFS1 NDUFS2 NDUFS3 NDUFS4 NDUFS5 NDUFS6 NDUFS7 NDUFS8 NDUFV1 NDUFV2 NDUFV3 NFS1 NFU1 NGRN NIF3L1 NIPSNAP1 NIPSNAP2 NIPSNAP3A NIT2 NLN NME3 NME6 NNT NOA1 NSUN2 NSUN4 NT5DC2 NUDT19 NUDT5 OAT OCIAD1 OCIAD2 OGDH OMA1 OPA1 OPA3 OSGEPL1 OXA1L OXCT1 OXNAD1 OXSM PAICS PAM16 PANK2 PARK7 PARL PC PCCA PCCB PCK2 PDE12 PDF PDHA1 PDHB PDHX PDK1 PDK3 PDK4 PDP1 PDPR PDSS1 PDSS2 PET100 PGAM5 PGS1 PHB1 PHB2 PHYH PISD PITRM1 PLD6 PLGRKT PMPCA PMPCB PNKD PNPLA8 PNPO PNPT1 POLDIP2 POLG POLG2 POLRMT PPA2 PPIF PPOX PRDX2 PRDX3 PRDX4 PRDX5 PRDX6 PRELID3B PREPL PRKACA PRORP PRXL2A PTCD1 PTCD3 PTGES2 PTGR3 PTPMT1 PTRH1 PTRH2 PUS1 PXMP2 PYCR1 PYCR2 QTRT1 RAB24 RAB5IF RARS2 RCC1L RDH13 RDH14 RHOT1 RHOT2 RIDA RMDN1 RMDN3 RMND1 RNASEH1 ROMO1 RPUSD3 RPUSD4 RSAD1 SAMM50 SARS2 SCO1 SCO2 SCP2 SDHA SDHAF2 SDHAF3 SDHAF4 SDHB SDHC SDHD SELENOO SFXN1 SFXN2 SFXN3 SFXN4 SHMT2 SIRT3 SLC25A1 SLC25A10 SLC25A11 SLC25A12 SLC25A13 SLC25A15 SLC25A19 SLC25A20 SLC25A22 SLC25A24 SLC25A25 SLC25A26 SLC25A27 SLC25A29 SLC25A3 SLC25A32 SLC25A35 SLC25A4 SLC25A40 SLC25A46 SLC25A5 SLC25A6 SLC30A9 SLIRP SNAP29 SND1 SOD1 SOD2 SPATA20 SPG7 SPR SPRYD4 SPTLC2 SQOR SSBP1 STARD7 STOM STOML2 SUCLA2 SUCLG1 SUCLG2 SUPV3L1 SURF1 SYNJ2BP TACO1 TAMM41 TARS2 TDRKH TEFM TFAM TFB1M TFB2M THEM4 THNSL1 TIMCC TIMM10 TIMM10B TIMM13 TIMM17A TIMM17B TIMM21 TIMM22 TIMM23 TIMM29 TIMM44 TIMM50 TIMM8A TIMM8B TIMM9 TIMMDC1 TMEM11 TMEM126A TMEM126B TMEM14C TMEM205 TMEM65 TMEM70 TOMM20 TOMM22 TOMM34 TOMM40 TOMM5 TOMM7 TOMM70 TOP3A TRAP1 TRMT1 TRMT10C TRMT2B TRMT5 TRMT61B TRMU TRNT1 TRUB2 TSFM TSPO TST TTC19 TUFM TXN2 TXNRD1 TXNRD2 UNG UQCC1 UQCC2 UQCC3 UQCR10 UQCRB UQCRC1 UQCRC2 UQCRFS1 UQCRH UQCRQ VDAC1 VDAC2 VDAC3 VPS13D VWA8 WARS2 XPNPEP3 YARS2 YME1L1

Column: mmc2.xlsx-Quartiles-Q1_Gene_Symbol
Genes (136): ABCD3 ACAA2 ACAD9 ACADVL ACAT1 ACLY ACO2 AFG3L2 AIFM1 AK2 ALDH18A1 ALDH1B1 ALDH3A2 ATAD3A ATP5F1A ATP5F1B ATP5F1C ATP5F1D ATP5IF1 ATP5PB ATP5PD ATP5PO CHCHD3 CISD1 COX4I1 COX5A COX5B COX6C COX7B COXFA4 CPS1 CPT1A CS CYB5R3 CYCS DHX30 DLD DLST DNAJC11 ECHS1 ETFA ETFB FASTKD4 FH GHITM GLS GLUD1 GOT2 GPD2 HADH HADHA HADHB HCCS HSD17B10 HSD17B4 HSPA9 HSPD1 HSPE1 HTATIP2 IARS2 LDHB LETM1 LONP1 LRPPRC MAIP1 MDH2 MFN2 MRPL11 MRPL22 MRPS23 MRPS27 MRPS9 MT-CO2 MTCH1 MTHFD1L NDUFA9 NDUFB10 NDUFB3 NDUFC2 NDUFS1 NDUFS3 NDUFV1 NDUFV2 NNT OCIAD1 OGDH OPA1 OXA1L OXCT1 PC PDHA1 PDHB PGAM5 PHB1 PHB2 PMPCA PPIF PRDX3 ROMO1 SAMM50 SCP2 SDHA SDHB SFXN1 SHMT2 SLC25A1 SLC25A10 SLC25A11 SLC25A13 SLC25A24 SLC25A3 SLC25A5 SLC25A6 SLIRP SND1 SSBP1 STOM STOML2 SUCLG1 SUCLG2 TFAM TIMM44 TIMM50 TOMM40 TOMM70 TRAP1 TSPO TUFM UQCRB UQCRC1 UQCRC2 UQCRQ VDAC1 VDAC2 VDAC3 YME1L1

Column: mmc2.xlsx-Quartiles-Q2_Gene_Symbol
Genes (136): ABCB6 ABCB7 ABCD1 ACADM ACOT9 AGK AK3 ALDH2 ALDH7A1 APEX1 ARMCX2 ATAD1 ATP5ME ATP5MG ATP5MK ATP5PF C1QBP CAT CLPB CLPP CLPX COA3 COX7A2 COX7A2L CPT2 CRYZ CYB5B CYC1 DAP3 DIABLO DLAT DNAJA3 DNAJC19 ECH1 ECI1 ELAC2 ERAL1 FAM162A FASN FASTKD2 GCDH GRPEL1 GRSF1 HIBADH HIBCH HMGCL HSDL2 IDH2 IDH3A IDH3B IDH3G IVD LARS2 ME2 MFN1 MGST1 MGST3 MICOS13 MRPL13 MRPL16 MRPL17 MRPL19 MRPL21 MRPL30 MRPL37 MRPL39 MRPL44 MRPL46 MRPL47 MRPL58 MRPL9 MRPS15 MRPS16 MRPS2 MRPS22 MRPS25 MRPS34 MRPS35 MRPS6 MRPS7 MRRF MTCH2 MTHFD2 MTX1 NDUFA10 NDUFA2 NDUFA5 NDUFA6 NDUFA7 NDUFA8 NDUFAF2 NDUFB11 NDUFB5 NDUFB6 NDUFS2 NDUFS7 NDUFS8 NDUFV3 NT5DC2 OAT OCIAD2 PAICS PAM16 PARK7 PDHX PITRM1 PMPCB PNPT1 POLDIP2 PPA2 PRDX5 PRORP PTCD3 PTGES2 PTRH2 PYCR1 RHOT2 SCO1 SFXN3 SLC25A4 SOD2 SQOR SUCLA2 TARS2 TFB2M TIMM13 TIMM17A TIMM21 TMEM11 TMEM126A TOMM22 TRMT10C TSFM TXNRD1 UQCRFS1 YARS2

Column: mmc2.xlsx-Quartiles-Q3_Gene_Symbol
Genes (136): AARS2 ACOT13 ACOT2 AHCYL1 AK4 ALDH9A1 APOO APOOL ATAD3B ATP5MF ATPAF1 BCAT2 BCKDHA BCL2L13 BCS1L BOLA3 CARS2 CCDC127 CCDC51 CDK5RAP1 CMC2 COA7 COMT COQ5 COQ9 COX14 COX15 COX6B1 DARS2 DBT DECR1 DHODH DNAJC15 EARS2 FAHD1 FECH FIS1 FOXRED1 FUNDC2 GARS1 GCSH GDAP1 GFM2 GOLPH3 GSR GSTK1 HDHD5 HEBP1 HINT2 ISCU KARS1 LAP3 MALSU1 MARCHF5 MCUR1 MICU1 MIMS1 MMUT MPC2 MPV17 MRM3 MRPL1 MRPL10 MRPL12 MRPL15 MRPL24 MRPL28 MRPL32 MRPL33 MRPL38 MRPL4 MRPL40 MRPL41 MRPL48 MRPL49 MRPL50 MRPL55 MRPL57 MRPS18A MRPS18B MRPS28 MRPS31 MRPS5 MT-ND2 MTARC1 MTG2 MTPAP MTX2 MTX3 MYO19 NADK2 NDUFA12 NDUFAF3 NDUFAF4 NDUFB1 NDUFB9 NDUFS4 NFS1 NLN NSUN2 NSUN4 PCK2 PLGRKT PNKD POLRMT PRDX6 PTPMT1 PYCR2 RCC1L RMDN1 RMDN3 SARS2 SDHC SLC25A12 SLC25A20 SLC25A22 SOD1 SPTLC2 SUPV3L1 SURF1 SYNJ2BP TACO1 TAMM41 TIMM10 TIMM17B TIMM23 TIMM9 TIMMDC1 TMEM14C TMEM65 TMEM70 TOMM20 TOMM7 UQCC1 UQCC2 UQCR10

Column: mmc2.xlsx-Quartiles-Q4_Gene_Symbol
Genes (137): ABCB10 ABHD11 ACAA1 ACSL1 AIFM2 ALDH6A1 ANTKMT ARF5 ARMC10 ARMCX1 ARMCX3 ATP5MJ ATPSCKMT BAD BCKDK CHDH CMC1 COQ6 COQ7 COQ8A COQ8B COX16 COX19 COX20 COX8A CPOX CRAT DDX28 DHRS1 DHRS7B DMAC2 DNM1L DTYMK DUS2 ETHE1 EXOG FAHD2A FARS2 FASTKD5 FDPS FDX1 FDXR FKBP8 FUNDC1 GATC GCAT GPAM GRHPR GRPEL2 GTPBP3 GTPBP6 HAGH HARS2 HIGD1A HSDL1 HTRA2 ISOC2 KGD4 LACTB LIG3 LYRM2 LYRM4 MACROD1 MCAT MCU METTL15 MFF MICOS10 MICU2 MMAB MRPL23 MRPL42 MRPL53 MRPL54 MRPS12 MRPS26 MT-ATP6 MT-CYB MTERF1 MTERF4 MTFP1 MTFR1L MTO1 MTRF1L NARS2 NAXD NDUFA11 NDUFAB1 NDUFAF1 NDUFAF7 NDUFC1 NFU1 NGRN NIPSNAP1 NOA1 OSGEPL1 PCCA PDE12 PDF PDSS1 PET100 PHYH PISD PNPLA8 PREPL PRKACA PTCD1 PUS1 RARS2 RDH13 RDH14 RMND1 RPUSD3 RPUSD4 RSAD1 SDHAF2 SDHAF3 SFXN2 SFXN4 SLC25A15 SLC25A26 SLC25A32 SLC25A46 SNAP29 SPRYD4 STARD7 TIMM10B TIMM8A TMEM205 TOP3A TRMT1 TRMT5 TRMU TXNRD2 UQCC3 WARS2 XPNPEP3

Column: mmc6.xlsx-Uptake-Gene_name; mmc6.xlsx-Translation-Gene_name
Caption: translation of mitochondrial proteins and compared it to the observed uptake defects (Figure 4A; **Table S5**)  Table S5. Mitochondrial protein uptake and translation upon CCCP and CCCP+ISRIB treatment, related to Figures 4 and 5Sheet “Uptake” gives log2 of the mean CCCP/DMSO and CCCP+ISRIB/DMSO ratios of protein uptake and the corresponding p value, adjusted p value, and -log10 of the adjusted p value. Sheet “Translation” gives log2 of the mean CCCP/DMSO and CCCP+ISRIB/DMSO ratios of protein translation and the corresponding p value, adjusted p value, and -log10 of the adjusted p value
Genes (722): AARS2 AASS ABCB10 ABCB6 ABCB7 ABCB8 ABCD1 ABCD3 ABHD10 ABHD11 ACAA1 ACAA2 ACACA ACAD10 ACAD11 ACAD8 ACAD9 ACADM ACADVL ACAT1 ACLY ACO2 ACOT13 ACOT7 ACOT9 ACSF3 ACSL1 AFG3L2 AGK AGPAT5 AHCYL1 AIFM1 AIFM2 AK2 AK3 AK4 AKAP1 AKR7A2 ALDH18A1 ALDH1B1 ALDH2 ALDH3A2 ALDH4A1 ALDH5A1 ALDH6A1 ALDH7A1 ALDH9A1 APEX1 APOO APOOL ARF5 ARL2 ARMC10 ARMCX1 ARMCX2 ARMCX3 ATAD1 ATAD3A ATAD3B ATP5F1A ATP5F1B ATP5F1C ATP5F1D ATP5MC2 ATP5ME ATP5MF ATP5MG ATP5MK ATP5PB ATP5PD ATP5PF ATP5PO ATPAF1 ATPAF2 BAD BAK1 BAX BCAT2 BCKDHA BCKDHB BCKDK BCL2L1 BCL2L13 BCL2L2 BCS1L BDH1 BID BLOC1S1 BNIP3L C1QBP C8orf82 CARS2 CAT CBR3 CBR4 CCDC127 CCDC51 CCDC90B CDK5RAP1 CHCHD1 CHCHD2 CHCHD3 CHCHD4 CISD1 CLPB CLPP CLPX CMC2 COA3 COA6 COA7 COASY COMT COMTD1 COQ10B COQ3 COQ5 COQ6 COQ7 COQ8A COQ8B COQ9 COX10 COX11 COX16 COX19 COX20 COX4I1 COX5A COX5B COX6B1 COX6C COX7A2 COX7A2L COXFA4 CPOX CPS1 CPT1A CPT2 CRAT CRYZ CS CYB5B CYB5R3 CYCS DAP3 DARS2 DBT DCXR DDX28 DECR1 DGLUCY DHODH DHRS1 DHRS4 DHRS7B DHTKD1 DHX30 DIABLO DLAT DLD DLST DMAC2 DMAC2L DNAJA3 DNAJC11 DNAJC15 DNAJC19 DNAJC30 DNM1L DTYMK DUS2 DUT EARS2 ECH1 ECHDC1 ECHDC3 ECHS1 ECI1 ECI2 ECSIT EHHADH ELAC2 ENDOG ERAL1 ETFA ETFB ETFDH ETHE1 EXD2 EXOG FAHD1 FAHD2A FAM162A FARS2 FASN FASTKD1 FASTKD2 FASTKD3 FASTKD4 FASTKD5 FDPS FDX1 FDXR FECH FH FIS1 FKBP10 FKBP8 FLAD1 FOXRED1 FPGS FTH1 FUNDC2 GADD45GIP1 GARS1 GATB GCAT GCDH GCSH GDAP1 GFER GFM1 GFM2 GHITM GLOD4 GLRX5 GLS GLUD1 GOLPH3 GOT2 GPAM GPD2 GPX1 GPX4 GRHPR GRPEL1 GRPEL2 GRSF1 GSR GSTK1 GSTZ1 GTPBP10 GTPBP3 GTPBP6 GUK1 HADH HADHA HADHB HAGH HARS2 HCCS HDHD5 HEBP1 HIBADH HIBCH HINT1 HINT2 HINT3 HMGCL HPDL HSCB HSD17B10 HSD17B4 HSD17B8 HSDL1 HSDL2 HSPA9 HSPD1 HSPE1 HTATIP2 HTRA2 IARS2 IBA57 IDE IDH2 IDH3A IDH3B IDH3G IDI1 IMMT ISOC2 IVD KGD4 L2HGDH LACTB LACTB2 LAP3 LARS2 LDHB LETM1 LETMD1 LIG3 LONP1 LRPPRC LYPLA1 LYRM2 LYRM4 LYRM7 MACROD1 MAIP1 MAOB MARCHF5 MARS2 MAVS MCAT MCCC1 MCCC2 MCEE MCL1 MCU MCUB MCUR1 MDH2 ME2 MECR METTL15 MFF MFN1 MFN2 MGME1 MGST1 MGST3 MICOS13 MICU1 MICU2 MIEF1 MIMS1 MIPEP MIX23 MLYCD MMAB MMUT MPST MPV17L2 MRM1 MRM3 MRPL1 MRPL10 MRPL11 MRPL12 MRPL13 MRPL14 MRPL15 MRPL16 MRPL17 MRPL18 MRPL19 MRPL2 MRPL20 MRPL21 MRPL22 MRPL23 MRPL24 MRPL27 MRPL3 MRPL30 MRPL32 MRPL33 MRPL34 MRPL35 MRPL37 MRPL38 MRPL39 MRPL4 MRPL40 MRPL41 MRPL42 MRPL43 MRPL44 MRPL46 MRPL47 MRPL48 MRPL49 MRPL50 MRPL52 MRPL53 MRPL54 MRPL55 MRPL58 MRPL9 MRPS10 MRPS11 MRPS12 MRPS14 MRPS15 MRPS16 MRPS17 MRPS18A MRPS18B MRPS18C MRPS2 MRPS21 MRPS22 MRPS23 MRPS25 MRPS26 MRPS27 MRPS28 MRPS30 MRPS31 MRPS34 MRPS35 MRPS5 MRPS6 MRPS7 MRPS9 MRRF MT-CO1 MT-CO2 MT-CO3 MT-CYB MT-ND1 MT-ND3 MT-ND5 MTARC1 MTARC2 MTCH1 MTCH2 MTERF3 MTERF4 MTFP1 MTFR1 MTFR1L MTG1 MTG2 MTHFD1L MTHFD2 MTIF2 MTPAP MTRF1 MTX1 MTX2 MTX3 MUL1 MYO19 NADK2 NARS2 NAXD NAXE NBR1 NDUFA10 NDUFA11 NDUFA12 NDUFA13 NDUFA2 NDUFA5 NDUFA6 NDUFA7 NDUFA8 NDUFA9 NDUFAF1 NDUFAF2 NDUFAF3 NDUFAF4 NDUFAF7 NDUFB1 NDUFB10 NDUFB2 NDUFB3 NDUFB4 NDUFB5 NDUFB6 NDUFB7 NDUFB8 NDUFB9 NDUFC2 NDUFS1 NDUFS2 NDUFS3 NDUFS4 NDUFS5 NDUFS7 NDUFS8 NDUFV1 NDUFV2 NDUFV3 NFS1 NFU1 NGRN NIF3L1 NIPSNAP1 NIPSNAP2 NIPSNAP3A NIT2 NLN NME3 NME6 NNT NOA1 NRDC NSUN2 NSUN4 NT5DC2 NTHL1 NUBPL NUDT19 NUDT2 NUDT5 NUDT9 OAT OCIAD1 OCIAD2 OGDH OMA1 OPA1 OPA3 OXA1L OXCT1 OXSM PAICS PARK7 PC PCCA PCCB PCK2 PDE12 PDF PDHA1 PDHB PDHX PDK1 PDK3 PDP1 PDPR PDSS2 PEX11B PGAM5 PGS1 PHB1 PHB2 PHYH PISD PITRM1 PLGRKT PMPCA PMPCB PNKD PNPLA8 PNPT1 POLDIP2 POLG POLG2 POLRMT PPA2 PPIF PPOX PRDX2 PRDX3 PRDX4 PRDX5 PRDX6 PREPL PRORP PRXL2A PTCD1 PTCD2 PTCD3 PTGES2 PTGR3 PTPMT1 PTRH1 PTRH2 PUS1 PUSL1 PXMP2 PYCR1 PYCR2 QRSL1 QTRT1 RAB24 RARS2 RCC1L RDH13 RDH14 REXO2 RHOT1 RHOT2 RIDA RMDN1 RMDN3 RMND1 RPUSD3 RTN4IP1 SAMM50 SARS2 SCO1 SCO2 SCP2 SDHA SDHAF2 SDHB SDHD SDR39U1 SELENOO SFXN1 SFXN3 SFXN4 SHMT2 SIRT5 SLC25A1 SLC25A10 SLC25A11 SLC25A12 SLC25A13 SLC25A15 SLC25A19 SLC25A20 SLC25A22 SLC25A24 SLC25A25 SLC25A29 SLC25A32 SLC25A33 SLC25A4 SLC25A40 SLC25A46 SLC25A5 SLC25A51 SLC25A6 SLC30A9 SLIRP SMDT1 SMIM20 SNAP29 SND1 SOD1 SOD2 SPATA20 SPG7 SPR SPRYD4 SPTLC2 SQOR SSBP1 STARD7 STOM STOML2 STX17 SUCLA2 SUCLG1 SUCLG2 SUPV3L1 SURF1 SYNJ2BP TACO1 TAMM41 TARS2 TDRKH TEFM TFAM TFB1M TFB2M THEM4 TIMCC TIMM10 TIMM10B TIMM13 TIMM17A TIMM17B TIMM21 TIMM22 TIMM29 TIMM44 TIMM50 TIMM8A TIMM9 TIMMDC1 TMEM11 TMEM126A TMEM126B TMEM14C TMEM205 TMEM65 TMEM70 TOMM20 TOMM22 TOMM34 TOMM40 TOMM5 TOMM70 TOP3A TRAP1 TRIT1 TRMT1 TRMT10C TRMT5 TRMT61B TRMU TRNT1 TRUB2 TSFM TSPO TST TTC19 TUFM TWNK TXN2 TXNRD1 TXNRD2 UNG UQCC1 UQCC2 UQCC3 UQCR10 UQCRB UQCRC1 UQCRC2 UQCRFS1 UQCRH UQCRQ USP30 VDAC1 VDAC2 VDAC3 VPS13D VWA8 WARS2 XPNPEP3 YARS2 YBEY YME1L1

Column: mmc5.xlsx-CCCP-Gene_name
Caption: for 595 proteins at the single-protein level by up to 4,000-fold (Figure 3A, right; **Table S4**)  Table S4. Mitochondrial protein uptake upon CCCP treatment, related to Figure 3Table gives log2 of the mean CCCP/DMSO ratio, p value, adjusted p value, and -log10 of the adjusted p value
Genes (802): AARS2 AASS ABCB10 ABCB6 ABCB7 ABCB8 ABCD1 ABCD3 ABHD10 ABHD11 ACAA1 ACAA2 ACACA ACAD10 ACAD11 ACAD8 ACAD9 ACADL ACADM ACADS ACADSB ACADVL ACAT1 ACLY ACO2 ACOT13 ACOT7 ACOT9 ACSF2 ACSF3 ACSL1 AFG3L2 AGK AGPAT4 AGPAT5 AHCYL1 AIFM1 AIFM2 AK2 AK3 AK4 AKAP1 AKR7A2 ALAS1 ALDH18A1 ALDH1B1 ALDH2 ALDH3A2 ALDH4A1 ALDH5A1 ALDH6A1 ALDH7A1 ALDH9A1 AMACR APEX1 APOO APOOL ARF5 ARL2 ARMC10 ARMCX1 ARMCX2 ARMCX3 ATAD1 ATAD3A ATAD3B ATP23 ATP5F1A ATP5F1B ATP5F1C ATP5F1D ATP5MC2 ATP5ME ATP5MF ATP5MG ATP5MK ATP5PB ATP5PD ATP5PF ATP5PO ATPAF1 ATPAF2 ATPSCKMT AUH AURKAIP1 BAD BAK1 BAX BCAT2 BCKDHA BCKDHB BCKDK BCL2L1 BCL2L13 BCL2L2 BCS1L BDH1 BID BLOC1S1 BNIP3L BOLA3 BPHL C1QBP C8orf82 CARS2 CAT CBR3 CBR4 CCDC127 CCDC51 CCDC90B CDK5RAP1 CHCHD1 CHCHD2 CHCHD3 CHCHD4 CHCHD6 CISD1 CLPB CLPP CLPX CLYBL CMC2 COA1 COA3 COA5 COA6 COA7 COASY COMT COMTD1 COQ10B COQ2 COQ3 COQ5 COQ6 COQ7 COQ8A COQ8B COQ9 COX10 COX11 COX14 COX15 COX16 COX18 COX19 COX20 COX4I1 COX5A COX5B COX6A1 COX6B1 COX6C COX7A2 COX7A2L COX7B COX7C COX8A COXFA4 CPOX CPS1 CPT1A CPT2 CRAT CRYZ CS CYB5B CYB5R3 CYCS DAP3 DARS2 DBT DCXR DDX28 DECR1 DGLUCY DHODH DHRS1 DHRS4 DHRS7B DHTKD1 DHX30 DIABLO DLAT DLD DLST DMAC1 DMAC2 DMAC2L DNAJA3 DNAJC11 DNAJC15 DNAJC19 DNAJC30 DNM1L DTYMK DUS2 DUT EARS2 ECH1 ECHDC1 ECHDC3 ECHS1 ECI1 ECI2 ECSIT EHHADH ELAC2 ENDOG ERAL1 ETFA ETFB ETFDH ETHE1 EXD2 EXOG FAHD1 FAHD2A FAM162A FARS2 FASN FASTKD1 FASTKD2 FASTKD3 FASTKD4 FASTKD5 FDPS FDX1 FDXR FECH FH FIS1 FKBP10 FKBP8 FLAD1 FOXRED1 FPGS FTH1 FUNDC1 FUNDC2 FXN GADD45GIP1 GARS1 GATB GATC GCAT GCDH GCSH GDAP1 GFER GFM1 GFM2 GHITM GLOD4 GLRX5 GLS GLUD1 GOLPH3 GOT2 GPAM GPD2 GPX1 GPX4 GRHPR GRPEL1 GRPEL2 GRSF1 GSR GSTK1 GSTZ1 GTPBP10 GTPBP3 GTPBP6 GUK1 HADH HADHA HADHB HAGH HARS2 HCCS HDHD3 HDHD5 HEBP1 HIBADH HIBCH HINT1 HINT2 HINT3 HMGCL HPDL HSCB HSD17B10 HSD17B4 HSD17B8 HSDL1 HSDL2 HSPA9 HSPD1 HSPE1 HTATIP2 HTRA2 IARS2 IBA57 IDE IDH2 IDH3A IDH3B IDH3G IDI1 IMMT ISCA1 ISCU ISOC2 IVD KARS1 KGD4 L2HGDH LACTB LACTB2 LAP3 LARS2 LDHB LETM1 LETMD1 LIG3 LONP1 LRPPRC LYPLA1 LYRM1 LYRM2 LYRM4 LYRM7 MACROD1 MAIP1 MAOB MARCHF5 MARS2 MAVS MCAT MCCC1 MCCC2 MCEE MCL1 MCU MCUB MCUR1 MDH2 ME2 ME3 MECR METAP1D METTL15 METTL17 MFF MFN1 MFN2 MGME1 MGST1 MGST3 MICOS13 MICU1 MICU2 MIEF1 MIGA1 MIGA2 MIMS1 MIMS2 MIPEP MIX23 MLYCD MMAB MMUT MPC1 MPST MPV17L2 MRM1 MRM2 MRM3 MRPL1 MRPL10 MRPL11 MRPL12 MRPL13 MRPL14 MRPL15 MRPL16 MRPL17 MRPL18 MRPL19 MRPL2 MRPL20 MRPL21 MRPL22 MRPL23 MRPL24 MRPL27 MRPL3 MRPL30 MRPL32 MRPL33 MRPL34 MRPL35 MRPL37 MRPL38 MRPL39 MRPL4 MRPL40 MRPL41 MRPL42 MRPL43 MRPL44 MRPL46 MRPL47 MRPL48 MRPL49 MRPL50 MRPL51 MRPL52 MRPL53 MRPL54 MRPL55 MRPL57 MRPL58 MRPL9 MRPS10 MRPS11 MRPS12 MRPS14 MRPS15 MRPS16 MRPS17 MRPS18A MRPS18B MRPS18C MRPS2 MRPS21 MRPS22 MRPS23 MRPS24 MRPS25 MRPS26 MRPS27 MRPS28 MRPS30 MRPS31 MRPS34 MRPS35 MRPS5 MRPS6 MRPS7 MRPS9 MRRF MRS2 MSRB2 MT-CO1 MT-CO2 MT-CO3 MT-CYB MT-ND1 MT-ND3 MT-ND5 MTARC1 MTARC2 MTCH1 MTCH2 MTERF3 MTERF4 MTFMT MTFP1 MTFR1 MTFR1L MTG1 MTG2 MTHFD1L MTHFD2 MTHFS MTIF2 MTO1 MTPAP MTRF1 MTX1 MTX2 MTX3 MUL1 MYO19 NADK2 NARS2 NAXD NAXE NBR1 NDUFA1 NDUFA10 NDUFA11 NDUFA12 NDUFA13 NDUFA2 NDUFA5 NDUFA6 NDUFA7 NDUFA8 NDUFA9 NDUFAF1 NDUFAF2 NDUFAF3 NDUFAF4 NDUFAF5 NDUFAF6 NDUFAF7 NDUFAF8 NDUFB1 NDUFB10 NDUFB11 NDUFB2 NDUFB3 NDUFB4 NDUFB5 NDUFB6 NDUFB7 NDUFB8 NDUFB9 NDUFC2 NDUFS1 NDUFS2 NDUFS3 NDUFS4 NDUFS5 NDUFS6 NDUFS7 NDUFS8 NDUFV1 NDUFV2 NDUFV3 NFS1 NFU1 NGRN NIF3L1 NIPSNAP1 NIPSNAP2 NIPSNAP3A NIT2 NLN NLRX1 NME3 NME6 NNT NOA1 NRDC NSUN2 NSUN3 NSUN4 NT5DC2 NT5DC3 NTHL1 NUBPL NUDT19 NUDT2 NUDT5 NUDT9 OAT OCIAD1 OCIAD2 OGDH OMA1 OPA1 OPA3 OXA1L OXCT1 OXSM PAICS PAM16 PARK7 PC PCBD2 PCCA PCCB PCK2 PDE12 PDF PDHA1 PDHB PDHX PDK1 PDK2 PDK3 PDP1 PDPR PDSS2 PET100 PEX11B PGAM5 PGS1 PHB1 PHB2 PHYH PIGBOS1 PISD PITRM1 PLGRKT PMAIP1 PMPCA PMPCB PNKD PNPLA8 PNPT1 POLDIP2 POLG POLG2 POLRMT PPA2 PPIF PPOX PRDX2 PRDX3 PRDX4 PRDX5 PRDX6 PRELID1 PRELID3B PREPL PRORP PRXL2A PTCD1 PTCD2 PTCD3 PTGES2 PTGR3 PTPMT1 PTRH1 PTRH2 PUS1 PUSL1 PXMP2 PYCR1 PYCR2 QRSL1 QTRT1 RAB24 RAB5IF RARS2 RCC1L RDH13 RDH14 REXO2 RHOT1 RHOT2 RIDA RMDN1 RMDN3 RMND1 RNASEH1 RPUSD3 RSAD1 RTN4IP1 SAMM50 SARS2 SCO1 SCO2 SCP2 SDHA SDHAF2 SDHAF3 SDHB SDHD SDR39U1 SELENOO SFXN1 SFXN2 SFXN3 SFXN4 SHMT2 SIRT3 SIRT5 SLC25A1 SLC25A10 SLC25A11 SLC25A12 SLC25A13 SLC25A15 SLC25A19 SLC25A20 SLC25A22 SLC25A24 SLC25A25 SLC25A26 SLC25A29 SLC25A3 SLC25A32 SLC25A33 SLC25A4 SLC25A40 SLC25A46 SLC25A5 SLC25A51 SLC25A6 SLC30A9 SLIRP SMDT1 SMIM20 SMIM8 SNAP29 SND1 SOD1 SOD2 SPATA20 SPG7 SPR SPRYD4 SPTLC2 SQOR SSBP1 STARD7 STOM STOML2 STX17 SUCLA2 SUCLG1 SUCLG2 SUPV3L1 SURF1 SYNJ2BP TACO1 TAMM41 TARS2 TDRKH TEFM TFAM TFB1M TFB2M THEM4 TIMCC TIMM10 TIMM10B TIMM13 TIMM17A TIMM17B TIMM21 TIMM22 TIMM23 TIMM29 TIMM44 TIMM50 TIMM8A TIMM8B TIMM9 TIMMDC1 TMEM11 TMEM126A TMEM126B TMEM14C TMEM205 TMEM65 TMEM70 TOMM20 TOMM22 TOMM34 TOMM40 TOMM5 TOMM7 TOMM70 TOP3A TRAP1 TRIT1 TRMT1 TRMT10C TRMT5 TRMT61B TRMU TRNT1 TRUB2 TSFM TSPO TST TTC19 TUFM TWNK TXN2 TXNRD1 TXNRD2 UNG UQCC1 UQCC2 UQCC3 UQCC4 UQCR10 UQCRB UQCRC1 UQCRC2 UQCRFS1 UQCRH UQCRQ USP30 VDAC1 VDAC2 VDAC3 VPS13D VWA8 WARS2 XPNPEP3 YARS2 YBEY YME1L1
